Source: Rummagene, which extracts columns of genes from supplementary tables. Genes are given as human symbols even where the study used another organism, and not in the table's order.

Genes (5): C6, POLR3H, C9, TBL1XR1, C4A
Column: ANIE-65-e19121-s002.pdf-77-Unnamed_1

Genes (10): C6, C3, C9, C7, PLAC8, C12orf57, C4A, C5, SUPT20H, C2
Column: ANIE-65-e19121-s002.pdf-78-Atom; ANIE-65-e19121-s002.pdf-83-Atom

Genes (8): C4A, C3, C7, SUPT20H, C9, PLAC8, C6, C5
Column: ANIE-65-e19121-s002.pdf-78-Atom_1; ANIE-65-e19121-s002.pdf-83-Atom_1

Genes (9): C6, SUPT20H, C4A, C9, C7, C12orf57, C5, PLAC8, C2
Column: ANIE-65-e19121-s002.pdf-78-Atom_2; ANIE-65-e19121-s002.pdf-83-Atom_2

Genes (8): C3, C2, C6, NUCLEOLIN, C9, C4A, C7, C12orf57
Column: ANIE-65-e19121-s002.pdf-82-Atom

Genes (5): C4A, NUCLEOLIN, C12orf57, C6, C3
Column: ANIE-65-e19121-s002.pdf-82-Unnamed_0

Genes (7): TBL1XR1, POLR3H, C7, C5, C4A, C12orf57, C6
Column: ANIE-65-e19121-s002.pdf-82-Unnamed_1

Genes (6): C7, C4A, C12orf57, C9, C5, C6
Column: ANIE-65-e19121-s002.pdf-87-U13

Genes (10): C12orf57, C9, C7, C5, C4A, POLR3H, PLAC8, C6, C2, C3
Column: ANIE-65-e19121-s002.pdf-88-Unnamed_0

Genes (6): C3, C4A, C5, C12orf57, C6, C7
Column: ANIE-65-e19121-s002.pdf-94-Unnamed_0

Genes (10): C4A, C9, C5, C12orf57, C3, C7, PLAC8, C6, BBS9, SUPT20H
Column: ANIE-65-e19121-s002.pdf-109-Atom

Genes (7): C6, C5, C7, PLAC8, C9, SUPT20H, C4A
Column: ANIE-65-e19121-s002.pdf-109-Atom_1

Genes (8): C6, C12orf57, PLAC8, C9, C7, C2, SUPT20H, C5
Column: ANIE-65-e19121-s002.pdf-109-Atom_2

Paper: PMC12681978
